Paper: PMC4298713
Source: Rummagene, which extracts columns of genes from supplementary tables. Genes are given as human symbols even where the study used another organism, and not in the table's order.

Column: jmd-8-1-1.nxml--Gene
Caption: date: eight are autosomal recessive, one is autosomal dominant, and one is X-linked dominant (**Table 1**)  The ten forms of NBIA described to date, with name, acronym, mutated gene, and mode of inheritancePANK2PLA2G6C19orf12WDR45FA2HCOASYATP13A2DCAF17FTLCP
Genes (10): ATP13A2 C19orf12 COASY CP DCAF17 FA2H FTL PANK2 PLA2G6 WDR45
